Paper: PMC5762365 (part 11 of 13)
Gene lists read by software from the paper's tables and supplementary files (Rummagene). Names were converted to human gene symbols, whatever the organism studied; row order is not kept.

Column: oncotarget-08-111866-s002.xlsx-Hep_up_nor_samdown-gene_id
Caption: upregulates genes that are expressed at a lower level in cancer cells (Figure 2H, **Supplementary Table 5**)
Genes (1752): AAMP, AAR2, AASS, ABCB10, ABCF1, ABHD12, ABT1, ACAA1, ACAA2, ACADS, ACAT2, ACD, ACOT2, ACOT7, ACOT8, ACP1, ACSL3, ACSS2, ACTB, ACTG1, ACTR1B, ACTR5, ACVR1B, ADH5, ADI1, ADIPOR2, ADISSP, ADPGK, ADPRS, ADRA2C, ADSL, ADSS2, AFG2B, AFG3L2, AFMID, AGFG2, AGPAT5, AGT, AHCTF1, AHCY, AHSA1, AIFM1, AIFM2, AIG1, AIMP1, AIMP2, AIRIM, AK3, AK4, AKIRIN1, AKIRIN2, AKR1C1, AKR1C2, AKR1C3, AKR7A2, ALDH16A1, ALDH18A1, ALDH1B1, ALDH1L1, ALDH2, ALDH4A1, ALDOA, ALG14, ALG2, ALG8, ALKBH1, ALYREF, ANAPC11, ANAPC13, ANP32A, ANP32B, ANXA4, ANXA9, AP1AR, AP3S1, APEX1, APH1A, APMAP, APOC1, APOE, APRT, ARAP1, ARFGAP2, ARFRP1, ARG2, ARHGAP18, ARHGDIA, ARHGEF28, ARHGEF40, ARL4D, ARL5A, ARL6IP1, ARL6IP6, ARLN, ARMC5, ARPC5, ARPC5L, ARRB1, ARSL, ASB1, ASH2L, ASL, ASNS, ASNSD1, ASPHD1, ASPSCR1, ASRGL1, ATAD2, ATAD3A, ATAD3B, ATF4, ATIC, ATP5F1D, ATP5F1E, ATP5MC1, ATP5MC3, ATP5ME, ATP5MJ, ATP5PD, ATP5PF, ATP6V0E2, ATRAID, ATXN7L3B, AUH, AUNIP, AURKA, AURKAIP1, AURKB, AVPI1, AXIN1, B2M, B4GALNT4, B4GALT2, B4GAT1, BANF1, BAX, BCAM, BCAP31, BCCIP, BCOR, BET1L, BFAR, BIRC5, BLMH, BLOC1S4, BOK, BOLA3, BRCC3, BRD7, BRIX1, BRMS1, BSG, BST2, BTF3, BTN2A1, BUB1B, BYSL, C11orf24, C14orf119, C19orf12, C19orf25, C19orf47, C1QBP, C1orf115, C22orf39, C2orf68, C2orf72, C3, C8orf82, C9orf40, CACFD1, CACYBP, CALM2, CALM3, CAMSAP3, CAPZB, CARHSP1, CASP3, CAT, CBS, CBX1, CBX3, CCAR1, CCDC12, CCDC137, CCDC138, CCDC167, CCDC34, CCDC43, CCDC47, CCDC86, CCDC9, CCNA2, CCNB1, CCNB1IP1, CCNF, CCT2, CCT3, CCT4, CCT5, CCT6A, CCT7, CCT8, CD151, CD320, CDAN1, CDC34, CDC42EP1, CDC42EP4, CDC45, CDC6, CDCA4, CDCA5, CDCA8, CDIPT, CDK2AP1, CDK5RAP1, CDK5RAP2, CDKN2C, CDR2, CDS2, CDT1, CDV3, CEBPB, CEBPD, CEBPG, CENPA, CENPB, CENPN, CENPO, CENPQ, CENPV, CENPW, CENPX, CEP43, CETN2, CFAP20, CFDP1, CFL1, CHAF1A, CHCHD2, CHCHD4, CHD1L, CHID1, CHKA, CHMP1A, CHMP4B, CHPF, CHPT1, CHRAC1, CIAO2A, CIAO2B, CIAPIN1, CIB1, CKAP5, CKB, CKS1B, CLIC1, CLNS1A, CLP1, CMC2, CMSS1, CMTM7, CNBP, CNDP2, CNIH1, CNKSR3, CNN3, CNOT1, CNOT9, CNP, CNPPD1, CNPY2, CNPY3, COA3, COA4, COA6, COA7, COASY, COG8, COMMD1, COMMD5, COMMD7, COMMD9, COMT, COP1, COPB2, COPE, COPG1, COPS6, COPS8, COPS9, COQ2, COQ7, COQ8A, COX11, COX19, COX4I1, COX5A, COX5B, CPE, CPNE1, CPPED1, CPSF3, CPVL, CRLS1, CRNKL1, CRYL1, CS, CSE1L, CSK, CSNK2A1, CSNK2B, CST3, CTDNEP1, CTDSP1, CTH, CTNNAL1, CTNNBIP1, CTNNBL1, CTPS1, CTPS2, CTSA, CTSC, CTU2, CUL1, CWC15, CWC22, CWC27, CWF19L2, CX3CL1, CYB5A, CYBA, CYC1, DAD1, DAP, DARS2, DAXX, DBI, DCAF11, DCAF15, DCLRE1B, DCPS, DCTPP1, DCXR, DDB1, DDOST, DDRGK1, DDX1, DDX10, DDX27, DDX28, DDX39A, DDX49, DDX54, DDX56, DECR1, DENND1A, DEPDC1B, DEPP1, DGAT1, DGUOK, DHCR24, DHCR7, DHODH, DHRS1, DHRS7B, DHX9, DKC1, DLAT, DMAC2, DMKN, DNAAF5, DNAJA1, DNAJA2, DNAJA3, DNAJB11, DNAJB2, DNAJB6, DNAJC15, DNAJC2, DNAJC7, DNAJC8, DNPEP, DNTTIP1, DOK4, DOLK, DOLPP1, DONSON, DPH3, DPM1, DRG1, DROSHA, DSN1, DTD1, DTYMK, DUS1L, DUSP11, DUSP3, DYNC1H1, DYNLL1, DYNLRB1, E2F1, EAPP, EBAG9, EBNA1BP2, EBP, EBPL, ECH1, ECHDC1, ECI1, ECI2, ECSIT, EDF1, EED, EEF1A1, EEF1B2, EEF1E1, EEF2K, EFCAB11, EFNA1, EHHADH, EHMT2, EID2, EIF1B, EIF2A, EIF2AK3, EIF2B1, EIF2B2, EIF2B3, EIF2B4, EIF2S2, EIF3B, EIF3F, EIF3G, EIF3J, EIF4A3, EIF4B, EIF4EBP1, EIF4H, EIF5, EIF5A, EIF5AL1, EIF5B, EIF6, EIPR1, ELAVL1, ELP1, ELP3, ELP5, EMC7, EMC8, EMC9, ENO1, ENO3, ENY2, EPHB4, EPN1, ERAL1, ERBB2, ERBB3, ERCC8, ERG28, ERGIC3, ERH, ERLEC1, ERLIN1, ERP29, ESD, ESF1, ESPN, ESRP2, ETF1, ETFA, ETFB, ETV4, ETV5, EXOSC3, EXOSC4, EXOSC5, EXOSC6, EXOSC7, EXOSC8, FADS1, FAH, FAHD1, FAM171A1, FAM177A1, FAM20C, FAM222A, FAM32A, FARSA, FARSB, FASN, FASTKD5, FAU, FBL, FBXL12, FBXO2, FBXO25, FBXO5, FBXO7, FCGRT, FDFT1, FDPS, FEN1, FGFR4, FH, FITM2, FIZ1, FKBP2, FKBP3, FN3K, FN3KRP, FOXA1, FOXRED1, FRAT2, FSAF1, FTSJ1, FTSJ3, FUBP1, FUCA2, FUNDC2, FUS, FXN, G6PC3, GABPB1, GADD45A, GADD45GIP1, GALK1, GALM, GAMT, GAR1, GARS1, GATB, GCDH, GCFC2, GCNT2, GDI2, GEMIN2, GEMIN6, GEMIN7, GFER, GGCX, GGH, GGT1, GID8, GINS1, GINS2, GINS3, GLRX3, GLRX5, GLT8D1, GLUD1, GLUD2, GLUL, GMDS, GMEB2, GMNN, GMPPA, GMPR2, GNAS, GNG5, GNL3, GNPNAT1, GOLPH3, GORASP2, GOT1, GOT2, GPAA1, GPATCH3, GPATCH4, GPER1, GPKOW, GPN1, GPRC5C, GPS1, GPT2, GPX1, GPX2, GPX3, GRPEL1, GRTP1, GSK3A, GSPT1, GSTA4, GSTO1, GTF3C5, GTF3C6, GTPBP4, GTSE1, GUCD1, GYG2, H1-0, H1-10, H2AX, H3-3B, H3-5, HACL2, HADHA, HADHB, HAGH, HAPSTR1, HARS1, HAT1, HAUS8, HCFC1, HDGF, HDIP1, HECTD1, HELLS, HES6, HIBCH, HINT1, HIRA, HIRIP3, HK2, HM13, HMCES, HMGB2, HMGCR, HMGCS1, HNRNPA0, HNRNPA1, HNRNPA2B1, HNRNPA3, HNRNPAB, HNRNPC, HNRNPD, HNRNPH3, HNRNPK, HNRNPM, HNRNPR, HNRNPU, HNRNPUL2, HPN, HS6ST1, HSBP1, HSD17B10, HSD17B11, HSD17B4, HSP90AA1, HSP90AB1, HSP90B1, HSPA1B, HSPA4, HSPA5, HSPA9, HSPBP1, HSPD1, HSPE1, HTATSF1, HTRA2, IARS1, IARS2, ICAM3, ID1, IDH1, IDH2, IDH3B, IDI1, IFNGR2, IFRD2, IFT52, IGHMBP2, ILF2, ILKAP, IMMT, IMP3, IMP4, IMPA2, ING5, INSIG2, IQGAP2, IRGQ, IRX3, ISOC1, ISOC2, IST1, ITFG1, ITGB1BP1, ITPA, IVD, IWS1, JAGN1, JMJD6, JTB, JUND, KARS1, KAT8, KATNA1, KATNB1, KAZALD1, KBTBD7, KCTD3, KCTD5, KDELR1, KDELR2, KDM1A, KDM2B, KGD4, KHDRBS1, KHK, KIAA2013, KIF15, KIF22, KIF2C, KIF4A, KIFC1, KIN, KLHDC2, KLHDC3, KLHDC4, KNOP1, KPNA2, KRT10, KTI12, L3MBTL2, LANCL2, LAPTM4A, LAPTM4B, LARP1B, LAS1L, LBR, LCMT1, LDHA, LEO1, LIG1, LIN52, LMAN2, LMAN2L, LMNB1, LMNB2, LMO4, LONP1, LRIF1, LRIG1, LRIG3, LRP3, LRP5, LRPAP1, LRPPRC, LRRC47, LRRC59, LRRC61, LRRC8D, LSM10, LSM14B, LSM3, LSM5, LSM6, LSM7, LSS, LYAR, LYPLA2, LYRM1, LYRM4, MACROH2A2, MAD1L1, MAD2L1, MAD2L1BP, MAF1, MAGED1, MAGEF1, MAGOH, MAGOHB, MAIP1, MALSU1, MANBAL, MANEAL, MANF, MAOB, MAP1LC3B, MAP2K3, MAP3K11, MAPK3, MAPKAPK5, MAPRE1, MARCKSL1, MARS1, MARS2, MAT1A, MAZ, MBD3, MBIP, MCAT, MCFD2, MCM2, MCM3, MCM5, MCM7, MCM8, MDH1, MDK, MDN1, MEA1, MED16, MED28, MED4, MED6, MED8, MED9, MELK, METTL21A, METTL22, MFF, MFSD11, MGAT1, MGST1, MGST2, MINPP1, MIS18A, MISO1, MIX23, MKKS, MKS1, MLH1, MMAB, MMD, MMUT, MOCOS, MOGS, MORC2, MORF4L2, MPC1, MPC2, MPHOSPH10, MPHOSPH6, MPLKIP, MPST, MPV17L2, MRFAP1, MRFAP1L1, MRGBP, MRM2, MRM3, MRPL10, MRPL11, MRPL12, MRPL13, MRPL14, MRPL15, MRPL18, MRPL19, MRPL2, MRPL21, MRPL22, MRPL23, MRPL27, MRPL28, MRPL3, MRPL33, MRPL34, MRPL35, MRPL36, MRPL37, MRPL39, MRPL4, MRPL44, MRPL47, MRPL50, MRPL52, MRPL55, MRPL58, MRPL9, MRPS12, MRPS14, MRPS16, MRPS18A, MRPS18B, MRPS18C, MRPS2, MRPS23, MRPS26, MRPS28, MRPS34, MRPS35, MRPS5, MRPS7, MRPS9, MRS2, MRTO4, MSH6, MSL1, MT1G, MTERF4, MTF2, MTFR2, MTHFD1, MTHFD1L, MTHFD2, MTX2, MVD, MVK, MYADM, MYBL2, MYC, MYDGF, MYG1, MZT2A, MZT2B, NADK2, NAE1, NAGLU, NAGPA, NANS, NAP1L4, NARF, NARS2, NASP, NAT10, NCAPG, NCAPH, NCAPH2, NCBP2, NCLN, NDC80, NDRG2, NDUFA1, NDUFA10, NDUFAB1, NDUFAF2, NDUFAF4, NDUFAF5, NDUFAF6, NDUFAF8, NDUFB10, NDUFB11, NDUFB9, NDUFC1, NDUFC2, NDUFS3, NDUFS5, NDUFS6, NDUFS8, NEDD8, NEK3, NEK6, NELFA, NELFB, NEU1, NFIL3, NFKB1, NFKBIB, NGDN, NGLY1, NHERF1, NHERF2, NIF3L1, NIFK, NINJ1, NIP7, NKAP, NLE1, NME1, NME4, NOB1, NOC2L, NOC4L, NOL10, NOL11, NOL6, NOMO1, NOP14, NOP16, NOP56, NOP58, NOP9, NOTUM, NPM1, NPM3, NR2F6, NRBP1, NRF1, NRM, NRSN2, NSDHL, NSFL1C, NSL1, NSMCE4A, NSUN5, NT5C3B, NT5DC2, NTHL1, NTMT1, NUBP1, NUBP2, NUCLEOLIN, NUDC, NUDCD1, NUDT15, NUDT16L1, NUDT21, NUF2, NUFIP1, NUP155, NUP205, NUP35, NUP85, NUP93, NUS1, NUTF2, NXT1, OAF, OARD1, OBI1, ODC1, OGFOD3, OGFR, OGG1, OIP5, ORC1, ORC6, ORMDL3, OS9, OST4, OSTC, OSTF1, OXA1L, P3H1, P3H4, P4HA1, P4HB, PA2G4, PAAF1, PACSIN3, PAH, PAICS, PAK1IP1, PAK4, PALB2, PANK1, PANK2, PARL, PARP1, PBDC1, PBX2, PCBP1, PCCA, PCCB, PCIF1, PCK2, PCM1, PCMT1, PCNA, PCNX3, PCYT2, PDAP1, PDCD2, PDCD5, PDHA1, PDHB, PDHX, PDIA3, PDIA4, PDIA5, PDIA6, PDLIM1, PDRG1, PDXDC1, PEBP1, PECR, PEDS1, PEG10, PELO, PELP1, PEMT, PEPD, PES1, PEX11B, PEX5, PFDN2, PFDN4, PFDN6, PFKL, PFN1, PGAM1, PGM1, PGP, PGRMC1, PGRMC2, PHB1, PHB2, PHF14, PHF5A, PHGDH, PHPT1, PIEZO1, PIGH, PIGT, PIGU, PIM1, PIN4, PITHD1, PITPNB, PKIG, PKMYT1, PKN3, PLA2G15, PLEKHJ1, PLK1, PLOD3, PLRG1, PLS3, PMM1, PMM2, PMPCA, PNKD, PNPLA2, PNPT1, POC1A, POGLUT2, POLA1, POLDIP2, POLE3, POLE4, POLR1C, POLR1H, POLR2D, POLR2E, POLR2F, POLR3B, POLR3D, POLR3H, POLR3K, POP7, POR, PPIB, PPID, PPIF, PPIG, PPIH, PPIL1, PPIL3, PPM1G, PPP1R16A, PPP1R3E, PPP1R7, PPP2R1A, PPP2R3C, PPP4C, PPRC1, PPT2, PQBP1, PRADC1, PRC1, PRDX4, PRDX6, PREB, PRELID1, PRIM1, PRKAR1A, PRKAR1B, PRMT2, PRMT5, PRPF19, PRPF31, PRPF6, PRPS1, PRPSAP1, PRR11, PRXL2A, PSAT1, PSKH1, PSMA5, PSMA6, PSMA7, PSMB1, PSMB2, PSMB5, PSMB6, PSMB7, PSMC2, PSMC3, PSMC4, PSMC5, PSMC6, PSMD10, PSMD11, PSMD12, PSMD14, PSMD3, PSMD4, PSMD7, PSME1, PSME2, PSME4, PSMG1, PSMG4, PSPC1, PSPH, PTDSS2, PTGES2, PTGES3, PTPMT1, PTRH2, PUF60, PUM3, PUS1, PWP1, PXDC1, PYCR1, PYGL, PYM1, QARS1, QDPR, QNG1, QPRT, RAB1A, RAB32, RAB3GAP1, RAB4A, RAB6A, RABEPK, RABGGTB, RABL6, RAD51, RAD54L, RAE1, RALY, RAN, RANBP1, RANGAP1, RARS1, RARS2, RASSF1, RASSF4, RBCK1, RBFA, RBM10, RBM14, RBM28, RBM42, RBM45, RBPMS, RCC1, RCC2, RDH14, RECQL4, REEP4, REEP6, REXO4, RFC1, RFC2, RFC3, RFC4, RFFL, RFNG, RHOU, RING1, RIPK2, RMI2, RMND1, RNASEH2C, RNASET2, RNF113A, RNF114, RNF126, RNF149, RNF166, RNF181, RNF26, RNF34, RNF5, RNF8, RNPEPL1, RNPS1, RPA2, RPA3, RPE, RPF2, RPIA, RPL10, RPL13, RPL13A, RPL14, RPL19, RPL23, RPL27, RPL27A, RPL30, RPL31, RPL37A, RPL4, RPL7L1, RPL9, RPLP2, RPN1, RPN2, RPS12, RPS13, RPS15A, RPS19, RPS19BP1, RPS21, RPS23, RPS24, RPS27A, RPS3, RPS5, RPS6KB2, RPS7, RPS9, RPUSD2, RPUSD4, RRM1, RRM2, RRP1, RRP15, RRP36, RRP7A, RRP9, RRS1, RSL1D1, RTCB, RTF2, RTKN, RWDD1, SAAL1, SAC3D1, SACK1D, SAE1, SAFB, SAMM50, SAP30BP, SAPCD2, SAR1B, SARDH, SBDS, SC5D, SCAMP2, SCAMP3, SCAND1, SCARB1, SCCPDH, SCD, SCO1, SCYL1, SDF2L1, SDHA, SDHAF1, SDHC, SEC11C, SEC13, SEC24D, SEC61A1, SEC61B, SEC61G, SELENOP, SELENOS, SEM1, SEMA6B, SEPHS1, SEPHS2, SERBP1, SERF2, SERGEF, SERPINA1, SERPINF1, SERPINH1, SF3A3, SF3B2, SF3B3, SF3B5, SFT2D1, SFXN2, SFXN4, SGF29, SGK1, SGSH, SGTA, SH3GL1, SHCBP1, SHF, SHMT1, SHMT2, SIAH2, SIRAL2, SIVA1, SKA2, SKP2, SLC16A3, SLC17A9, SLC19A1, SLC19A2, SLC25A1, SLC25A10, SLC25A13, SLC25A33, SLC25A42, SLC26A1, SLC27A4, SLC29A4, SLC2A6, SLC30A5, SLC31A1, SLC35A2, SLC35B1, SLC35C1, SLC35D2, SLC35H1, SLC38A5, SLC39A14, SLC39A3, SLC39A4, SLC39A7, SLC43A1, SLC46A1, SLC49A4, SLC4A1AP, SLC52A2, SLC61A1, SLC66A2, SLC67A2, SLC7A5, SLIRP, SMARCB1, SMARCD2, SMC3, SMCO4, SMIM12, SMOX, SMS, SMU1, SMYD5, SNF8, SNRNP25, SNRNP35, SNRNP40, SNRNP48, SNRPA, SNRPB, SNRPB2, SNRPC, SNRPD1, SNRPD3, SNRPE, SNRPF, SNRPG, SNU13, SNX1, SNX15, SNX17, SNX4, SNX5, SNX8, SORD, SOX12, SOX13, SP5, SPAG5, SPAG7, SPATA2L, SPC25, SPCS1, SPCS2, SPDL1, SPINDOC, SPOP, SPOUT1, SPR, SQLE, SRM, SRP19, SRP54, SRP68, SRPRB, SRRD, SRRT, SRSF1, SRSF2, SRSF4, SRSF7, SSB, SSNA1, SSR1, SSR3, SSRP1, ST3GAL2, ST6GALNAC4, ST6GALNAC6, STARD10, STARD7, STIP1, STK25, STK39, STOML2, STRADB, STT3A, STX4, STX5, SUB1, SUCLG1, SUGT1, SULT1A1, SULT1A2, SUMO2, SUMO3, SUN2, SUPT16H, SUPT3H, SURF4, SURF6, SUV39H1, SUV39H2, SYNGR2, SYS1, TACC3, TACO1, TADA1, TAF11, TAF4, TARDBP, TARS1, TBC1D10B, TBCB, TBCC, TBL2, TBL3, TCEA3, TCP1, TDP2, TEAD4, TEDC2, TERF2IP, TFAM, TFAP4, TFB1M, TFB2M, TGFBI, TGIF2, THAP11, THAP4, THEM6, THOC5, TIMCC, TIMM10, TIMM10B, TIMM13, TIMM17A, TIMM17B, TIMM21, TIMM29, TIMM44, TIMM50, TIMM8A, TIMM8B, TIMM9, TINF2, TIPE1, TK1, TKFC, TLCD3A, TLNRD1, TM7SF2, TM9SF2, TMA16, TMCO1, TMED2, TMED3, TMED9, TMEM101, TMEM11, TMEM115, TMEM126A, TMEM147, TMEM150A, TMEM177, TMEM186, TMEM203, TMEM208, TMEM216, TMEM223, TMEM230, TMEM256, TMEM258, TMEM41A, TMEM43, TMEM45A, TMEM53, TMEM70, TMEM97, TMEM98, TMT1B, TMUB1, TMX2, TNFRSF1A, TOLLIP, TOM1, TOMM20, TOMM22, TOMM40, TOMM70, TONSL, TOP2A, TOP2B, TOP3A, TOR3A, TP53RK, TPD52L2, TPI1, TPRG1L, TPRKB, TPRN, TPX2, TRAP1, TRAPPC2L, TRIAP1, TRIB3, TRIM24, TRIM27, TRIM28, TRIM47, TRIP13, TRIR, TRMO, TRMT6, TRMT61A, TRMT61B, TRMU, TSEN54, TSFM, TSLIG1, TSN, TSPAN3, TSPAN6, TSR2, TSSC4, TTC27, TTC38, TUBB, TUBD1, TUBG1, TUFM, TUSC2, TWF2, TXNDC11, TXNDC12, TXNDC9, TXNL4A, TXNRD2, TYMS, TYW3, U2AF1, U2AF2, UBA2, UBA5, UBE2C, UBE2D2, UBE2E3, UBE2F, UBE2I, UBE2J2, UBE2L3, UBE2L6, UBL4A, UBTD2, UBTF, UCHL5, UCK1, UGDH, UMPS, UNC50, UNG, UPF1, UQCC1, UQCC3, UQCC4, UQCC6, UQCR10, UQCRC1, UQCRC2, UQCRFS1, URM1, UROD, USF2, USP39, USP7, UTP18, UTP3, UTP6, UXS1, VAMP3, VAMP8, VASN, VASP, VAT1, VCP, VDAC1, VDAC3, VPS25, VPS33A, VPS4A, VPS54, VRK1, VTA1, VTI1A, WBP11, WBP4, WDR12, WDR18, WDR4, WDR45B, WDR46, WDR5, WDR74, WDR83OS, WEE1, WFS1, WRAP53, WRNIP1, WTAP, XBP1, XRCC1, XRCC5, XRCC6, XRN2, XXYLT1, YARS1, YARS2, YBX1, YEATS4, YIPF4, YIPF5, ZBED3, ZBTB2, ZC3H15, ZCCHC9, ZDHHC4, ZFAND2A, ZFAND2B, ZFP36L2, ZFP64, ZGPAT, ZMAT2, ZMPSTE24, ZMYND19, ZNF232, ZNF263, ZNF282, ZNF408, ZNF444, ZNF517, ZNF622, ZNF747, ZNF787, ZNF830, ZNG1B, ZNRD2, ZNRF1, ZW10, ZWINT

Column: oncotarget-08-111866-s002.xlsx-hep_down_nor_samup-gene_id
Caption: upregulates genes that are expressed at a lower level in cancer cells (Figure 2H, **Supplementary Table 5**)
Genes (1713): ABCA2, ABCC3, ABCC4, ABCC5, ABHD13, ABHD18, ABHD2, ABHD3, ABI1, ABR, ACAD10, ACAD8, ACADVL, ACAP2, ACER3, ACO2, ACOT9, ACTN4, ADAM10, ADAM17, ADAM19, ADAM9, ADAR, ADARB1, ADAT1, ADAT2, ADCY6, ADD3, ADGRG1, ADNP2, AEBP2, AFAP1, AFF1, AFF4, AFTPH, AGGF1, AGL, AGO2, AGO4, AGR2, AGRN, AGTPBP1, AHCYL2, AHDC1, AHNAK, AKAP10, AKAP11, AKAP13, AKAP8L, AKAP9, AKNA, ALAS1, ALG11, AMD1, ANGEL1, ANGEL2, ANKEF1, ANKFY1, ANKIB1, ANKLE2, ANKRD12, ANKRD13A, ANKRD27, ANKRD52, ANKZF1, ANO9, ANXA2, ANXA3, AP1G2, AP2A1, AP2B1, AP3M1, AP4E1, AP5M1, APAF1, APBA3, APBB2, APC, APOBEC3C, APP, APPBP2, ARB2A, AREL1, ARF3, ARGLU1, ARHGAP12, ARHGAP21, ARHGAP27, ARHGAP32, ARHGAP35, ARHGEF11, ARHGEF12, ARHGEF17, ARHGEF18, ARID1A, ARID2, ARID4B, ARID5B, ARIH1, ARK2N, ARL6IP5, ARNT, ARRDC3, ARSD, ARVCF, ASAP2, ASB7, ASH1L, ASPH, ATAT1, ATF3, ATF6, ATF7, ATF7IP, ATG14, ATG2B, ATM, ATN1, ATOSA, ATP11A, ATP11B, ATP2A2, ATP2B4, ATP6AP2, ATP6V0A1, ATP6V1A, ATP8B1, ATRX, ATXN1, ATXN2, ATXN7, AVL9, AXIN2, AXL, B3GALNT2, B3GNT3, B4GALT5, BACH1, BAG5, BAIAP2L1, BAZ2A, BAZ2B, BBS4, BBX, BCAR3, BCAS3, BCL10, BCL3, BCL9, BCL9L, BCR, BDP1, BICRAL, BLOC1S6, BLTP1, BLTP2, BLZF1, BMAL2, BMI1, BMP1, BMP4, BMPR1A, BMPR2, BPNT2, BRD10, BROX, BRPF3, BRWD1, BRWD3, BSDC1, BTAF1, BTBD1, BTBD10, BTBD7, BTG2, BTN2A2, BTN3A1, BTRC, C12orf75, C14orf93, C1RL, C1S, C1orf198, C21orf91, C2CD3, C2CD5, C2orf69, C5orf24, C6orf89, CAB39, CAD, CAMK2G, CAMSAP2, CAMTA2, CAND1, CANX, CAPN1, CAPN2, CAPRIN2, CASK, CASP2, CAST, CBFA2T2, CBL, CBLL1, CBR4, CBX5, CBX6, CC2D1A, CCDC125, CCDC14, CCDC6, CCDC90B, CCDC92, CCN1, CCND3, CCNJL, CCNL1, CCNL2, CCNT1, CCNT2, CCSER2, CD2AP, CD46, CD59, CD9, CD99L2, CDC14B, CDC42BPA, CDC42BPB, CDC42SE1, CDC50A, CDC73, CDH1, CDIN1, CDK17, CDK18, CDK19, CDKN1A, CDON, CDR2L, CELSR2, CEMIP, CEMIP2, CEP120, CEP164, CEP170, CEP170B, CEP350, CEP41, CEP68, CEP85, CEP95, CERS6, CERT1, CES3, CFAP97, CGGBP1, CHD6, CHM, CHML, CHP1, CHSY1, CHTF18, CHTF8, CHUK, CIC, CIT, CITED2, CIZ1, CLASP2, CLCC1, CLCN3, CLCN7, CLDN4, CLDND1, CLIP1, CLIP2, CLK1, CLMN, CLN5, CLOCK, CLTC, CMBL, CMTM4, CMTR2, CNNM4, CNOT4, CNOT6, CNST, CNTNAP1, CNTROB, COG5, CORO1C, CPD, CPEB4, CPNE3, CPT1A, CREBBP, CREBZF, CRIM1, CRTC3, CRY1, CRY2, CRYBG3, CSDE1, CSF1, CSGALNACT2, CSNK1E, CSNK1G1, CSNK1G3, CSRNP1, CSRNP2, CSTF2T, CTC1, CTDSP2, CTDSPL2, CTHRC1, CTIF, CTR9, CTSB, CTTN, CUL4B, CUL5, CUL7, CUL9, CUX1, CYB561D1, CYFIP2, CYLD, CYP2S1, CYTH3, DAB2, DAG1, DBN1, DBT, DCAF5, DCAF8, DCLRE1A, DCP2, DCTN4, DCUN1D1, DDHD1, DDHD2, DDR1, DDX11, DDX17, DDX24, DDX46, DEDD, DENND11, DENND1C, DENND2B, DENND4B, DENND4C, DENND6A, DGKD, DGKQ, DHX40, DIP2A, DIS3, DLG1, DLG5, DMTF1, DNAJB14, DNAJC13, DNAJC3, DNM1L, DNM2, DOCK1, DOCK5, DPP8, DPY19L1, DPY19L3, DPY19L4, DRAM2, DSC2, DSG2, DTX3L, DTX4, DUSP1, DUSP6, DVL3, DYNLT3, DYRK1A, DYRK2, DZIP3, E2F3, ECE1, ECHDC2, ECPAS, EDA, EDEM1, EDEM3, EEIG1, EFCAB14, EFNB1, EFR3A, EGFR, EGR1, EHBP1L1, EIF2AK1, EIF2AK2, EIF2AK4, EIF2S3, EIF2S3B, EIF3A, EIF4G3, ELF1, ELF3, ELF4, ELK3, ELK4, ELOVL1, ELOVL7, EMSY, ENC1, ENDOD1, ENGASE, ENOSF1, ENTPD2, ENTPD4, EOGT, EP300, EPB41, EPB41L5, EPDR1, EPG5, EPM2AIP1, EPN2, EPRS1, EPS15, EPS8L2, ERAP1, ERAP2, ERBIN, ERCC6L2, ERLIN2, ERO1A, ESCO2, ESYT2, ETAA1, ETNK1, ETS2, ETV3, EVI5, EVPL, EXD2, EXOC1, EXOC4, EXOC5, EXOC6, EXOC8, EXT2, EZH1, EZR, F11R, F2R, FAABTP, FAF2, FAM111A, FAM111B, FAM120A, FAM120B, FAM13B, FAM168A, FAM193A, FAM199X, FAM219A, FAM219B, FAM234A, FAM234B, FAM3A, FAM53C, FAM76B, FAM91A1, FAN1, FARP2, FAT1, FBXL17, FBXL4, FBXO21, FBXO28, FBXO30, FBXO33, FBXO41, FBXW7, FCHO2, FERRY3, FGD4, FHIP2B, FHL2, FHL3, FIG4, FIGNL1, FKBP15, FKTN, FLAD1, FLCN, FLYWCH1, FNBP1L, FNBP4, FNDC3A, FNIP1, FOSL1, FOSL2, FOXJ2, FOXJ3, FOXK1, FRMD5, FRRS1, FRS2, FRYL, FUT8, FYCO1, FYRD1, FYTTD1, FZD6, GAA, GAB2, GALNT10, GAPVD1, GARRE1, GAS2L3, GATAD2A, GATAD2B, GBA2, GCC2, GCLC, GDE1, GDI1, GEN1, GFM1, GFM2, GGA1, GIGYF1, GIT1, GIT2, GLS2, GLTP, GMFB, GNA13, GNAQ, GNB5, GNPDA2, GNPTAB, GNS, GOLGA7, GOLGA8A, GOLGB1, GOLM2, GOLPH3L, GON4L, GPAT3, GPATCH2L, GPC1, GPCPD1, GPD1L, GPR107, GRAMD1A, GRAMD4, GRB10, GRK3, GRN, GSE1, GSK3B, GSTK1, GTF2H3, GTPBP2, H6PD, HDAC5, HDAC7, HECTD4, HELZ2, HERC4, HERPUD2, HGSNAT, HIF1A, HINFP, HIP1, HIP1R, HIPK1, HIPK3, HIVEP1, HLCS, HLTF, HMGA1, HMGXB3, HMGXB4, HNRNPUL1, HOMER1, HOMER2, HOOK1, HOOK2, HOOK3, HP1BP3, HPS4, HPS5, HSPA12A, HSPG2, HUWE1, ICAM1, ICE1, ICE2, ICOSLG, IDE, IDH3A, IDS, IFNAR1, IFNGR1, IFT122, IFT140, IFT74, IFT81, IGF2R, IGFBP2, IGFBP4, IL6ST, IMPDH1, INAVA, INO80B, INPP4A, INPP5F, INPPL1, INVS, IPO13, IPO7, IPO8, IQGAP1, IQGAP3, ISG20L2, ISYNA1, ITGAV, ITGB1, ITGB5, ITM2C, ITPR3, ITPRID2, ITPRIPL2, ITSN2, JADE2, JADE3, JAG1, JAK1, JMY, JOSD1, JRKL, JUN, JUNB, JUP, KANSL1L, KAT6A, KAT6B, KATNAL1, KATNIP, KCTD10, KDM1B, KDM3B, KDM4A, KDM4B, KDM5A, KDM6B, KDM7A, KHDC4, KIAA0232, KIAA0319L, KIAA1217, KIAA1958, KIDINS220, KIF21A, KIF3A, KIF3B, KIF3C, KITLG, KLC1, KLF10, KLF6, KLHDC10, KLHL17, KLHL20, KLHL36, KLHL42, KLHL8, KLHL9, KMT2A, KMT2C, KMT2D, KMT2E, KNL1, KNTC1, KPNA6, KRAS, KREMEN1, KRIT1, LACTB2, LAMB2, LAMP1, LARP4, LARP4B, LARS1, LATS1, LATS2, LCOR, LDB1, LENG8, LHFPL2, LIMA1, LIMD1, LIMK1, LIMS1, LIPA, LMAN1, LMBR1, LMBR1L, LNX2, LPCAT4, LPGAT1, LPIN1, LPIN3, LPP, LRBA, LRCH4, LRP6, LRRC1, LRRC14, LRRC57, LRRC58, LRRC8B, LRRFIP1, LRSAM1, LSG1, LUZP1, LYPLA1, LYPLAL1, LYRM2, LYRM7, LYSMD3, LZTR1, M6PR, MADD, MAGT1, MAMDC4, MAML1, MAN1A2, MAN2A2, MAN2C1, MAP1S, MAP3K2, MAP3K20, MAP4, MAP4K5, MAP7D1, MAPK8, MAPK8IP3, MARCHF2, MARCHF6, MARCHF7, MARK3, MARK4, MARVELD2, MAST2, MAST3, MAT2A, MBD5, MBD6, MBNL2, MBOAT7, MBP, MCM3AP, MEAK7, MECP2, MED13, MED13L, MED23, MEF2A, MEF2D, MEGF8, MEGF9, MET, METTL25B, MEX3C, MFAP3, MFGE8, MFHAS1, MFN1, MIA3, MIB1, MIB2, MICAL1, MICAL2, MICAL3, MIDEAS, MIER1, MIF4GD, MIGA2, MINDY2, MINK1, MIOS, MISP, MKLN1, MKNK2, MLEC, MLLT10, MLXIP, MMP14, MOB1A, MOB1B, MOB3A, MON2, MORC4, MOSPD1, MPZL1, MPZL2, MPZL3, MR1, MRAS, MREG, MRNIP, MRPS27, MRTFB, MSANTD3, MSANTD4, MSH3, MSI2, MSL2, MT2A, MTCL1, MTCL2, MTMR1, MTMR10, MTMR3, MTMR4, MTMR6, MTOR, MTPN, MTX3, MUTYH, MXD1, MXI1, MYCBP2, MYO15B, MYO18A, MYO1C, MYO1D, MYO1E, MYO5B, MYO5C, MYO6, MYO9B, MYSM1, N4BP2, N4BP2L2, NAA15, NAA16, NACC1, NADSYN1, NAPEPLD, NAPG, NBEAL2, NBN, NCBP1, NCBP3, NCDN, NCEH1, NCOA1, NCOA7, NCOR2, NCS1, NDFIP2, NDRG1, NECTIN1, NEDD4, NEIL2, NEK7, NEK9, NEMP1, NEO1, NETO2, NF1, NFAT5, NFE2L3, NFIC, NFIX, NFKB2, NFRKB, NHLRC2, NHSL3, NIN, NIPA1, NIPAL3, NIPSNAP2, NISCH, NIT1, NKTR, NKX3-1, NLK, NMD3, NNT, NOTCH2, NPAT, NPHP3, NPTN, NPTXR, NR1D1, NR1D2, NSD2, NSD3, NT5C2, NT5DC3, NUB1, NUFIP2, NUMA1, NUMB, NUP210, NUP58, NUP98, NXPE3, NXT2, OAS1, OAS3, OCLN, OCRL, ODF2, ODR4, OGA, OGDH, OGT, OPTN, ORAI2, ORMDL1, OSBP, OSBP2, OSBPL10, OSBPL11, OSBPL8, OSGIN2, OSTM1, OTUD4, OTUD6B, OXR1, P4HA2, PABIR2, PABPC1L, PACS2, PAFAH2, PALLD, PAM, PAN2, PAN3, PANK3, PANX1, PAPOLA, PAQR3, PARD3, PARD6B, PARP10, PARP14, PARP3, PARP4, PATJ, PATL1, PAWR, PAXBP1, PBXIP1, PCMTD1, PCMTD2, PCYT1A, PDCD4, PDCD6IP, PDCL, PDLIM7, PDP2, PDS5A, PDZD8, PEAK1, PER2, PERP, PEX1, PEX16, PFKFB2, PFKFB3, PFKP, PGGHG, PHC3, PHF12, PHF20, PHF20L1, PHF21A, PHF3, PHF6, PHIP, PHKA1, PHLDA3, PHLDB1, PHLPP1, PHLPP2, PHTF2, PHYKPL, PIAS1, PIAS3, PICK1, PIGG, PIGN, PIGX, PIK3CA, PIK3CB, PIK3R1, PIKFYVE, PILRB, PIP4K2C, PIP5K1C, PITPNM1, PITRM1, PJA2, PKD2, PKN2, PLBD2, PLCD3, PLD2, PLD3, PLEC, PLEKHA1, PLEKHA2, PLEKHA6, PLEKHB2, PLEKHF2, PLEKHG2, PLEKHG4, PLEKHH1, PLK2, PLS1, PLXNA1, PLXNA3, PLXNB2, PML, PMS2, PNISR, PNRC1, POC1B, POFUT3, POGK, POGZ, POLK, POLR2M, POLR3GL, POMGNT1, PON2, POT1, PPARA, PPARD, PPFIA1, PPFIBP1, PPFIBP2, PPL, PPP1R12A, PPP1R15B, PPP1R18, PPP1R2, PPP1R21, PPP1R9A, PPP2R1B, PPP2R2A, PPP2R5E, PPP6R3, PRDM2, PREPL, PRKAA1, PRKD3, PROSER1, PRP4K, PRPF3, PRPF38B, PRPF39, PRR14L, PRRC2A, PRRC2C, PRRG1, PSAP, PSD4, PSEN1, PTAR1, PTBP3, PTCH1, PTER, PTGR3, PTPN1, PTPN21, PTPN23, PTPN4, PTPN6, PTPRF, PTPRG, PURB, PWWP2A, PWWP3A, PXN, QRICH1, QSOX1, QSOX2, R3HDM1, R3HDM2, RAB11FIP1, RAB11FIP2, RAB11FIP5, RAB23, RAB33B, RAB3GAP2, RAB40B, RAB5B, RAB7A, RAB8B, RABGAP1, RABGAP1L, RAD18, RAD50, RAD54L2, RAF1, RAI1, RALBP1, RALGAPB, RALGDS, RALGPS2, RANBP10, RANBP6, RAP2A, RAPGEF2, RAPH1, RASA1, RASA2, RASAL2, RASSF3, RBAK, RBBP6, RBFOX2, RBL2, RBM12B, RBM22, RBM25, RBM26, RBM27, RBM33, RBM5, RBPJ, RBSN, RC3H2, RCBTB1, RCOR1, RCOR3, RDX, RECQL, REEP2, REEP3, RELCH, RERE, REST, REXO1, RFK, RFX5, RGL2, RGMB, RGP1, RHBDD1, RHBDF2, RHOBTB2, RHOBTB3, RHOC, RHOQ, RHOT1, RIC1, RIC8B, RICTOR, RIGI, RIOK3, RIPK1, RIPOR1, RLIM, RMI1, RNF11, RNF14, RNF141, RNF146, RNF169, RNF170, RNF19B, RNF2, RNF213, RNF214, RNF24, RNF38, RNF43, RNF6, RNMT, RO60, ROCK1, RP2, RPGRIP1L, RPRD1A, RPRD2, RPS6KA1, RPS6KA4, RRM2B, RSF1, RSPH3, RUBCN, RUFY2, RUNX1, RYBP, S100A11, S100A4, S100A6, S100PBP, SACK1G, SACK1H, SACS, SAMD4A, SAMD4B, SAMD8, SASH1, SATB2, SAV1, SBNO1, SBNO2, SCAF11, SCAMP1, SCARB2, SCNN1A, SCRN1, SCRN3, SCYL2, SECISBP2, SECISBP2L, SELENON, SEMA3G, SEMA4B, SEMA4F, SENP1, SENP7, SEPSECS, SEPTIN11, SERAC1, SERINC2, SERINC5, SERPINB1, SERPINB9, SERPINE2, SERTAD2, SETD1B, SETD2, SETD5, SETDB1, SETX, SFI1, SFN, SFXN3, SGCB, SGPL1, SGPP1, SGSM2, SH3BGRL3, SH3BP2, SH3BP4, SH3GLB2, SH3KBP1, SH3PXD2B, SH3RF1, SH3RF2, SHANK3, SHC1, SHKBP1, SHOC2, SIAE, SIK2, SIK3, SIN3A, SIN3B, SIPA1L1, SIRT7, SKIC3, SKIL, SLAIN2, SLC12A6, SLC12A7, SLC25A12, SLC25A36, SLC25A37, SLC25A46, SLC25A51, SLC26A11, SLC26A2, SLC35A5, SLC35E2B, SLC35F2, SLC36A1, SLC37A3, SLC38A1, SLC39A10, SLC39A6, SLC39A9, SLC41A2, SLC44A1, SLC45A3, SLC48A1, SLC4A7, SLC50A1, SLC67A1, SLC6A6, SLC7A11, SLC8B1, SLC9A8, SLCO2B1, SLK, SLMAP, SMAD1, SMAD3, SMAD4, SMAD5, SMAD7, SMARCC1, SMARCC2, SMC5, SMCR8, SMIM14, SMURF1, SMURF2, SMYD4, SNAPC4, SNN, SNRK, SNTB2, SNX27, SNX30, SOCS4, SOCS5, SORBS1, SORL1, SOX4, SP1, SP100, SP110, SP140L, SP3, SPAG1, SPAG9, SPCS3, SPEN, SPIDR, SPIN1, SPIRE1, SPRING1, SPSB1, SPTLC1, SPTY2D1, SQOR, SREBF2, SREK1, SRP72, SRRM1, SRRM2, SRSF11, SS18, SSH1, SSH2, STAG2, STAM, STAM2, STAT1, STAT2, STAT6, STAU2, STIM2, STK11IP, STK17B, STK38, STK38L, STRN, STX12, STX17, STX2, STX3, STX7, STXBP3, STYX, SUCO, SUFU, SUGP2, SUMF2, SUN1, SUPT20H, SUPT5H, SUSD2, SUSD6, SUZ12, SVIL, SYNJ2BP, SZRD1, SZT2, TAB3, TACC1, TADA2B, TAF1, TAF13, TAF1C, TAGLN2, TANC1, TAOK1, TAPBP, TARBP1, TASOR2, TBC1D13, TBC1D25, TBC1D2B, TBC1D5, TBC1D9B, TBL1XR1, TBX3, TCAIM, TCEANC2, TCF12, TCF20, TCF7L2, TCIRG1, TCTA, TEAD1, TECPR2, TENT4B, TEP1, TES, TET3, TGFBR1, TGIF1, THAP5, THBS1, TIMP1, TIMP2, TINAGL1, TIPARP, TJP1, TLE3, TM7SF3, TMCO6, TMED10, TMED8, TMEM106B, TMEM131L, TMEM164, TMEM170A, TMEM184A, TMEM184B, TMEM184C, TMEM185B, TMEM192, TMEM209, TMEM245, TMEM268, TMEM33, TMEM41B, TMEM50B, TMEM64, TMEM68, TMEM80, TMEM87B, TMEM94, TMF1, TMOD3, TMSB10, TMTC3, TMX3, TNFAIP3, TNFAIP8, TNFRSF10A, TNFRSF10D, TNKS2, TNPO1, TNRC6B, TNS1, TNS2, TNS4, TOM1L2, TOPBP1, TOR1AIP1, TOR1AIP2, TP53BP1, TPCN1, TPP1, TRAF3, TRAF3IP2, TRAK2, TRAPPC10, TRAPPC11, TRAPPC9, TRIB1, TRIM25, TRIM32, TRIM33, TRIM38, TRIM44, TRIM5, TRIM56, TRIP11, TRMT1L, TRMT5, TRPM7, TRUB1, TSC1, TSC2, TSC22D1, TSC22D2, TSHZ1, TSNAX, TSPAN17, TSPYL2, TTC13, TTC17, TTC23, TTC3, TTC8, TTPAL, TUBB6, TUBG2, TUBGCP4, TUBGCP6, TULP3, TUT7, TWF1, TWSG1, TXNRD1, TYW5, UACA, UBA1, UBA3, UBA6, UBAP2, UBASH3B, UBE2G2, UBE2H, UBE3A, UBE3B, UBE3C, UBE4A, UBL3, UBLCP1, UBN1, UBP1, UBR1, UBR2, UBXN2B, UBXN4, UBXN7, UEVLD, UFL1, UFM1, UHMK1, UHRF2, ULK1, ULK3, UNC13B, URB1, USB1, USO1, USP12, USP20, USP28, USP32, USP33, USP45, USP46, USP53, USP54, USP6NL, USP8, USP9X, UTP25, VCL, VCPIP1, VEZT, VGLL4, VMP1, VPS13A, VPS13B, VPS13C, VPS16, VPS33B, VPS37B, VPS39, VPS41, VPS4B, VPS8, VRK2, VSIG10L, VWA8, WAC, WASF2, WASHC4, WASL, WBP1L, WDFY3, WDR13, WDR26, WDR27, WDR48, WDR6, WDR73, WDR90, WIPF2, WIZ, WNK1, WRAP73, WRN, WSB2, WWC1, WWC3, WWP1, XPC, XPO7, XPR1, XRN1, YAP1, YEATS2, YLPM1, YPEL5, YTHDC2, YTHDF2, YTHDF3, YWHAG, ZBED4, ZBED5, ZBTB10, ZBTB11, ZBTB17, ZBTB24, ZBTB26, ZBTB34, ZBTB39, ZBTB4, ZBTB44, ZBTB5, ZBTB6, ZC3H11A, ZC3H12A, ZC3H13, ZC3H14, ZC3HAV1, ZCCHC14, ZCCHC8, ZDHHC17, ZDHHC18, ZDHHC20, ZDHHC21, ZDHHC23, ZDHHC5, ZDHHC8, ZDHHC9, ZER1, ZFC3H1, ZFP36L1, ZFP62, ZFP91, ZFX, ZFYVE27, ZFYVE9, ZHX3, ZKSCAN5, ZKSCAN8, ZMIZ2, ZMYM1, ZMYM4, ZMYND11, ZNF106, ZNF146, ZNF148, ZNF160, ZNF211, ZNF24, ZNF251, ZNF260, ZNF281, ZNF292, ZNF319, ZNF335, ZNF33A, ZNF33B, ZNF37A, ZNF384, ZNF436, ZNF451, ZNF507, ZNF561, ZNF562, ZNF592, ZNF609, ZNF621, ZNF623, ZNF664, ZNF692, ZNF704, ZNF721, ZNF74, ZNF766, ZNF770, ZNF776, ZNF791, ZNF800, ZNF83, ZNF839, ZNF84, ZNFX1, ZNRF3, ZSCAN29, ZSCAN30, ZSCAN32, ZYG11B, ZZEF1, ZZZ3
